Source: Rummagene, which extracts columns of genes from supplementary tables. Genes are given as human symbols even where the study used another organism, and not in the table's order.

Genes (11): CALCA, CCL2, CCL5, IL13, IL17A, IL2, IL3, IL4, IL5, IL6, IL9
Column: 12974_2020_1956_MOESM1_ESM.docx-0-Unnamed_0
Caption: each category is graded on a scale of 0–3, adapted from a previous study [6**1**]  Additional file 1:. Supplemental Table 1. Means and SEMs of plasma cytokines lacking significant group differences. Supplemental Figure 1. Liver scoring. Healthy tissue received a score of 0 in all categories. For ballooning, steatosis, and inflammation, a score of 1 indicates mild pathology, a score of 2 indicates moderate pathology, and a score of 3 indicates severe pathology. Ballooning is large, circular aggregates of fat that displace cells (examples are indicated by arrows in ballooning score panel). It is also referred to as Macrovesicular fat. Steatosis is characterized by white patchy areas within the cytoplasm of the cell (examples are indicated by arrows in the steatosis score panel). This is sometimes referred to as microvesicular fat. Inflammation is defined as lymphocytic infiltrate within the sinusoids and clustered by veins or arteries (examples are indicated by arrows in the inflammation score panel)

Paper: PMC7526387
